Paper: PMC7299763
Gene lists read by software from the paper's tables and supplementary files (Rummagene). Names were converted to human gene symbols, whatever the organism studied; row order is not kept.

Column: v1.xml-Table_2-Unnamed_3
Genes (7): MUC21, HLA-DQA1, CLPTM1L, GALNT14, CCHCR1, RTTN, HLA-DQB1
